Paper: PMC4549785
Gene lists read by software from the paper's tables and supplementary files (Rummagene). Names were converted to human gene symbols, whatever the organism studied; row order is not kept.

Column: main.nxml--Unnamed_0
Caption: between CaSR expression and the expression of the DNA replication genes (p < 0.001, **Table 2**)  Correlation between expression of the CaSR and markers of neoplastic transformation in colorectal tumors. Spearman correlation coefficient (SCC) and p-value are shownCDC6CDT1MCM2MCM4MCM6MCM7CDC45SIBAX
Genes (9): BAX, CDC6, MCM6, CDT1, MCM4, SI, MCM2, CDC45, MCM7
